Gene lists read by software from the paper's tables and supplementary files (Rummagene). Names were converted to human gene symbols, whatever the organism studied; row order is not kept.

Genes (17): RBM14 MEFV RELA RIPK1 MVK NLRP3 LPIN2 PLCG2 NLRC4 TNFRSF1A PSTPIP1 IL36RN SMS IL1RN OTULIN ADA2 WDR1
Column: v1.xml-Table_1-Mechanism

Genes (14): NLRC4 CDC42 AR NLRP3 MEFV ACP5 ARPC1B NLRP1 NOD2 NLRP12 TRNT1 PLCG2 IL1RN COPA
Column: v1.xml-Table_1-Disease

Paper: PMC7727443
